Paper: PMC11110837
Gene lists read by software from the paper's tables and supplementary files (Rummagene). Names were converted to human gene symbols, whatever the organism studied; row order is not kept.

Column: v1.xml-Table_1-Gene_Name
Genes (5): GAPDH, IL10, IL17A, IL4, IL5
